Paper: PMC10877121
Source: Rummagene, which extracts columns of genes from supplementary tables. Genes are given as human symbols even where the study used another organism, and not in the table's order.

Column: BLOODA_ADV-2023-010570-mmc1.pdf-1-Gene
Genes (6): HDAC7, HRNR, IGFN1, KPNA4, MCC, OLFML2A
